Paper: PMC3146169
Source: Rummagene, which extracts columns of genes from supplementary tables. Genes are given as human symbols even where the study used another organism, and not in the table's order.

Column: v1.xml-Table_2-Unnamed_0
Genes (13): ABCB11, ACOX1, CPT2, CYP7A1, DGAT1, DGAT2, MLXIPL, NR1H4, SCD, SREBF1, UCP1, UCP2, UCP3
